Paper: PMC4476686
Source: Rummagene, which extracts columns of genes from supplementary tables. Genes are given as human symbols even where the study used another organism, and not in the table's order.

Column: pone.0130128.pdf-2-Symbol
Genes (9): CYP51A1, SLC5A5, PTH1R, SIX1, NEURL1, C8orf74, RPP40, TMOD3, DLX5
